Paper: PMC4260112
Source: Rummagene, which extracts columns of genes from supplementary tables. Genes are given as human symbols even where the study used another organism, and not in the table's order.

Column: ejcn2012206a.nxml--Variable_pg_ml
Caption: protein-1β (−14.7%), tumour necrosis factor-α (−34.6%) and vascular endothelial growth factor (−10.5%) was observed (**Table 5**)  Modifications of inflammatory profileIL-1raIL-4IL-6IL-8IL-10IL-12IL-17IP-10MCP-1MIP-1βTNF-α,VEGF
Genes (8): VEGFA, IL10, IL1RN, IL17A, IL6, CXCL10, CCL2, IL4
